Paper: PMC2172859
Source: Rummagene, which extracts columns of genes from supplementary tables. Genes are given as human symbols even where the study used another organism, and not in the table's order.

Column: 200303022.nxml--Unnamed_7
Caption: the Drosophila kinesin nomenclature followed by the most commonly used kinesin subfamily name; see **Table I**  Kinesin superfamily genes in Drosophila melanogasterMammalsEg5KIF2KIF18KIFC1CENP-EKIF4KIF21KidMKLP1KIF5KIF3AKIF3BKIF17KIF1KIAA1590KIF13KIF14KIF12-DHC1
Genes (11): KIF2A, DYNC1H1, KIF17, CENPE, KIF3B, KIF14, KIF4A, KIF23, KIF3A, KIFC1, KIF12
